Paper: PMC12048556
Source: Rummagene, which extracts columns of genes from supplementary tables. Genes are given as human symbols even where the study used another organism, and not in the table's order.

Column: 41467_2025_58753_MOESM1_ESM.pdf-11-AurB
Genes (5): ATM, CDK6, CDK7, PLK1, AURKB

Column: 41467_2025_58753_MOESM4_ESM.xlsx-Supplementary_Data_2-Unnamed_1
Genes (12): STK11, MAP2K7, SIK3, CPS1, MAP2K4, MARK4, MARK1, SIK1, NR4A2, NUAK1, NUAK2, NR4A1

Column: 41467_2025_58753_MOESM7_ESM.xlsx-Fig_S5C-GeneName
Genes (69): ZC3H13, MAP1B, UHRF2, EHBP1, INTS12, CDK12, BCAR3, RBMX, FOSL2, MAP7D1, MAP2, TOP2A, MT2A, DIS3L2, DCLK1, PRPF31, NFKB2, BLTP1, VIM, MOB1B, KIAA1671, LMNA, BAIAP2L1, BAIAP2, ZNF280C, FLII, COPA, STIM1, NHSL1, WASL, BLTP3B, AKT1S1, RPS2, CBX3, RB1CC1, PRKCD, GTF3C1, SRSF12, AHNAK, NUP214, VASP, SGO2, PPP1R13L, TBC1D4, SRRM1, EHBP1L1, CEP97, CARMIL2, ERBIN, CAVIN1, LMNB1, ERBB2, RAB11FIP1, TLN1, AKAP12, DOCK5, DLC1, SLK, LBR, CDK13, MAPK7, SRPK2, RHPN2, EEF2, BCL2L13, GIT2, KIF3C, IVNS1ABP, LARP4B
